Paper: PMC8800234
Gene lists read by software from the paper's tables and supplementary files (Rummagene). Names were converted to human gene symbols, whatever the organism studied; row order is not kept.

Column: 12967_2022_3248_MOESM4_ESM.xlsx-Table_S3-Unnamed_1
Caption: and DDR-C [one-tailed Mann–Whitney U test, false discovery rate (FDR) < 0.05]. In contrast, 12**4**  Additional file 4: Table S3. Pearson correlations between the methylation levels and expression levels of the genes having significantly different methylation levels among the sarcoma subtypes
Genes (1942): A2M, AADAT, AAR2, AARD, AARSD1, ABCA10, ABCB5, ABCB9, ABCC3, ABCC5, ABCC6, ABCC8, ABCC9, ABHD17C, ABI3BP, ABL1, ACAN, ACAT1, ACAT2, ACBD3, ACBD4, ACER1, ACER3, ACOT11, ACOT2, ACSBG1, ACSF2, ACTA2, ACTG2, ACTN1, ACVR1B, ADAM19, ADAM22, ADAMTS12, ADAMTS4, ADAMTS8, ADCK2, ADCY2, ADCY5, ADCY6, ADCY9, ADD3, ADGRA3, ADGRL1, ADIRF, ADORA1, AEBP1, AFAP1L1, AFF3, AFG3L2, AGAP1, AGBL3, AGBL4, AGL, AGO4, AGPAT4, AGT, AHCYL2, AHDC1, AJUBA, AKAP1, AKAP6, AKAP8, AKIP1, AKNAD1, AKR1B1, AKR1B10, ALDH1L1, ALDOC, ALG12, AMMECR1L, AMPD1, ANGPT4, ANGPTL1, ANK3, ANKRD10, ANKRD26, ANKRD29, ANKRD34A, ANKRD44, ANKRD50, ANKS1A, ANKS1B, ANO1, ANO6, ANO8, AOC2, AOC3, AOPEP, AP1AR, APBA1, APBA2, API5, APLP1, APOL4, AQP4, ARAP3, ARB2A, ARHGAP1, ARHGAP29, ARHGEF12, ARHGEF17, ARHGEF25, ARHGEF26, ARHGEF4, ARID1B, ARID5A, ARID5B, ARL10, ARL4D, ARMC3, ARTN, ARVCF, AS3MT, ASB16, ASB8, ASIC3, ASPA, ASTN1, ATL1, ATL2, ATL3, ATN1, ATOSA, ATP1A2, ATP1B1, ATP2B4, ATP6V0E1, ATP6V1C2, ATP8B1, ATP8B2, ATP8B4, ATXN1, ATXN2, ATXN7L1, AUH, AVIL, AXIN2, B3GALNT2, B3GALT5, B3GLCT, B3GNT3, B4GALNT1, B4GALT6, BAAT, BAD, BAG2, BAHCC1, BAHD1, BARD1, BBOX1, BBS5, BCAS3, BCHE, BCL2, BCL2L11, BCL2L2, BCL7A, BCL7C, BCL9, BCL9L, BEST4, BFSP1, BHMT, BICRAL, BIN2, BMF, BMPR1A, BMPR2, BOC, BORCS6, BPIFB4, BRD3, BRD4, BRF2, BROX, BRSK2, BTBD3, BTBD6, BTG1, BTG3, BTNL8, C11orf24, C14orf132, C14orf180, C17orf100, C19orf33, C1QL4, C1QTNF2, C1QTNF3, C1QTNF4, C1QTNF6, C1QTNF7, C1orf198, C1orf21, C1orf216, C1orf54, C1orf56, C2CD2L, C4orf36, C6orf118, C6orf47, C7, CA12, CA3, CA9, CABCOCO1, CACNA1C, CACNA1H, CACNB1, CACNB2, CACNB3, CACNG8, CALD1, CALU, CAMK1, CAMK2G, CAMKK1, CAND2, CAP2, CAPN2, CARD19, CARD8, CARHSP1, CASKIN2, CASQ1, CASS4, CASZ1, CATSPERB, CATSPERT, CAVIN1, CBFA2T2, CBL, CBX2, CBX5, CBX7, CC2D2A, CCDC12, CCDC136, CCDC141, CCDC146, CCDC149, CCDC15, CCDC174, CCDC18, CCDC24, CCDC3, CCDC51, CCDC73, CCDC81, CCDC85C, CCDC88C, CCDC89, CCDC9B, CCHCR1, CCM2, CCN1, CCN2, CCN4, CCND3, CCNE1, CCNE2, CCNO, CD109, CD177, CD320, CD3G, CD46, CD9, CDAN1, CDC20B, CDC42EP1, CDC42EP3, CDC42EP4, CDC5L, CDH1, CDH20, CDH24, CDIN1, CDIP1, CDK15, CDK18, CDK2, CDKL1, CDKL2, CDKN1C, CDKN2B, CDKN2C, CDR2, CDT1, CELSR2, CEMP1, CENPB, CEP112, CEP126, CEP170B, CEP250, CEP68, CEP85L, CERS6, CES5A, CFAP126, CFAP157, CFAP20DC, CFAP44, CFL2, CGNL1, CGRRF1, CHAF1B, CHD2, CHD9, CHI3L1, CHRDL2, CHRM1, CHRNA5, CHST12, CHST14, CHST6, CHST9, CIART, CIBAR1, CIMAP1C, CIMAP3, CIMIP6, CIPC, CIRBP, CISD3, CISH, CKAP2L, CKB, CKMT2, CLASP2, CLCA2, CLCC1, CLCF1, CLCN7, CLEC7A, CLIC1, CLIC4, CLIP1, CLIP3, CLPP, CNGA3, CNKSR3, CNN3, CNNM3, CNOT12, CNOT4, CNTLN, CNTN4, COBLL1, COG7, COL14A1, COL15A1, COL16A1, COL27A1, COL4A1, COL4A2, COL8A1, COL9A2, COPB2, COPS9, COQ8A, CORO6, COX7A1, COXFA4, CPA1, CPA2, CPA4, CPA6, CPE, CPEB1, CPEB2, CPEB3, CPEB4, CPLANE2, CPNE5, CPO, CREB3L2, CREB3L4, CREBBP, CREM, CRIM1, CRLF1, CRTAC1, CRTC3, CRY1, CRYAB, CS, CSDC2, CSNK1E, CSNK1G3, CSPG4, CSRNP2, CSRP1, CSRP2, CST1, CTDSP1, CTDSPL, CTF1, CTHRC1, CTNNAL1, CTNNB1, CTNND1, CTPS1, CTSK, CTSZ, CUL1, CX3CL1, CYBC1, CYP17A1, CYP27C1, CYP2C18, CYP3A5, CYP8B1, CYRIA, DAAM1, DAAM2, DAB2IP, DACT3, DAG1, DAGLA, DAPK3, DBNDD2, DCAF8, DCHS1, DCLK2, DCT, DDAH1, DDR1, DDR2, DDX11, DDX56, DECR1, DECR2, DENND2A, DENND2B, DENND2D, DEPDC1, DGAT1, DGKB, DGKD, DGKI, DGKZ, DGLUCY, DHDH, DIP2C, DIPK2A, DIXDC1, DLG2, DLG5, DLX1, DLX5, DMPK, DMWD, DNAAF5, DNAH11, DNAH6, DNAI7, DNAJA4, DNAJB13, DNAJB5, DNAJC5, DNAJC6, DNM3, DNMT1, DOK3, DORIP1, DPM2, DRC4, DRD2, DST, DSTN, DTL, DTNA, DTNBP1, DTWD2, DTX3, DUSP8, DVL2, DVL3, DXO, DYNC1LI2, DYNC2I2, DZIP1L, DZIP3, E2F1, ECI1, ECT2L, EDF1, EDIL3, EDNRA, EEF2, EEPD1, EFEMP2, EFS, EGF, EGLN3, EHBP1, EHD2, EIF3H, ELAC1, ELF1, ELF2, ELF3, ELL2, ELL3, EMCN, EMID1, EMILIN1, EMILIN3, EML2, ENG, ENO2, ENTHD1, ENTREP3, EOGT, EPAS1, EPB41, EPB41L1, EPB41L4B, EPHB1, EPHB4, EPHX1, EPHX2, EPM2A, EPM2AIP1, ERBB2, ERC1, ERP27, ESAM, ESPL1, ESPN, ESR1, ETV3L, EVA1C, EVPL, EXOC3L4, EXOC6B, EXTL1, EXTL3, FABP3, FADS1, FADS2, FAHD2B, FAM110A, FAM111B, FAM114A1, FAM124A, FAM131A, FAM13A, FAM171A2, FAM171B, FAM177B, FAM178B, FAM184A, FAM219A, FAM219B, FAM222A, FAM227B, FAM241B, FAM78A, FAM81A, FAM8A1, FARP2, FAT1, FAT3, FAXC, FBF1, FBLIM1, FBLN7, FBXL19, FBXL22, FBXL6, FBXL7, FBXO17, FBXO21, FBXO32, FBXW10, FBXW10B, FBXW11, FCGBP, FCGR3A, FCHO2, FCHSD2, FCN1, FCRL2, FCRLA, FDCSP, FEN1, FERMT2, FERMT3, FGD3, FGD6, FGF1, FGF11, FGF2, FGFR1, FGGY, FHL3, FIS1, FLNB, FLNC, FLRT3, FLYWCH1, FNIP1, FOSL2, FOXJ3, FOXN3, FOXO3, FOXP4, FRK, FRMD6, FRMD8, FRRS1L, FSCN2, FYB2, FZD1, GABBR1, GABBR2, GABRR1, GAREM1, GASK1B, GCFC2, GCLM, GCOM1, GDAP1, GDAP1L1, GDF11, GDF5, GDPGP1, GEMIN5, GGH, GGTLC1, GHRL, GIGYF1, GJB3, GLB1, GLB1L, GLI1, GLIPR1L1, GLIPR2, GLRB, GLT1D1, GLT8D2, GMPR, GNA11, GNAO1, GNAQ, GNAZ, GNG11, GNG12, GNG2, GNPDA1, GOLIM4, GPATCH2, GPATCH2L, GPATCH8, GPD1L, GPR135, GPR141, GPR156, GPR161, GPR162, GPR18, GPR21, GPR62, GPR75, GPSM2, GPT, GPT2, GRAMD2A, GRAP2, GRB2, GRB7, GREB1, GREM2, GRHL3, GRIN2A, GRIP1, GRK2, GRM2, GRM3, GRM6, GRN, GRTP1, GSE1, GSN, GSTA4, GSTCD, GSTM3, GSTP1, GUCY2D, GZF1, GZMK, H1-0, H3C7, HACD3, HACE1, HADH, HAUS1, HCAR1, HDAC4, HDAC5, HDAC9, HDDC2, HDGFL3, HECTD2, HERC2, HEXIM1, HEY2, HHAT, HIP1, HLA-DMA, HLA-DMB, HLA-E, HMCES, HMGN1, HMGXB4, HMSD, HNF1A, HNRNPDL, HNRNPR, HOXB3, HOXC13, HOXD9, HPS4, HRCT1, HS6ST3, HSBP1L1, HSD17B6, HSF5, HSPA2, HSPA4L, HSPB1, HSPB2, HSPB3, HSPB6, HSPB7, HSPB8, HTR2B, HUNK, HYLS1, IARS1, ID4, IDH1, IFFO2, IFT140, IFT38, IFT70A, IFTAP, IGF1R, IGFALS, IGFBP4, IGFBP7, IGFLR1, IGSF5, IGSF9B, IKZF3, IL10RB, IL11RA, IL16, IL17B, IL17D, IL17RC, IL17RD, IL18BP, IL20RA, IL22RA1, IL24, IL2RB, IL6R, IL6ST, ILF3, ILK, IMPG1, INCA1, INHBA, INKA2, INPP5A, INPP5J, INSR, INSYN2B, INTS7, IPO9, IQCC, IQCN, IQGAP1, IRAG1, IRF2BPL, IRS1, ISYNA1, ITGA10, ITGA11, ITGA3, ITGA7, ITGA8, ITM2C, ITPK1, ITPR1, ITSN1, JADE1, JMY, JPH2, KALRN, KANK2, KAT6B, KATNIP, KCNAB3, KCNC1, KCNE4, KCNH2, KCNH3, KCNK3, KCNMA1, KCTD14, KCTD15, KCTD2, KCTD3, KDELR2, KEAP1, KHDRBS3, KHSRP, KIAA1549L, KIAA1614, KIF14, KIF20A, KIF5B, KIFC3, KIRREL1, KIZ, KLC2, KLF11, KLF3, KLHDC8A, KLHDC8B, KLHDC9, KLHL21, KLHL22, KLHL23, KLHL25, KLHL27, KLHL30, KLHL38, KLHL41, KLHL42, KLKB1, KMT5A, KNOP1, KNSTRN, KRABD3, KRT14, KXD1, LAMA1, LAMA4, LAMA5, LAMB4, LAPTM4B, LARGE1, LARP1, LASP1, LBR, LDB1, LDB3, LDHA, LDLRAD3, LEFTY2, LGI1, LGI2, LGMN, LHCGR, LHFPL6, LIG3, LILRA3, LIMCH1, LIMS1, LIMS2, LIN9, LINGO2, LMOD1, LOC728392, LONRF2, LOXL3, LPP, LRATD1, LRFN1, LRFN2, LRIG1, LRP12, LRP3, LRP5, LRP6, LRRC10B, LRRC14, LRRC20, LRRC56, LRRC58, LRRC75A, LRRC75B, LRRC8A, LRRC8B, LRRK2, LRRN3, LRRTM1, LRTOMT, LSM11, LSM2, LSM7, LSMEM2, LSS, LTBP1, LTBP3, LURAP1, LYNX1, LYPD6, LYPD6B, LYSMD1, LYST, LZTS1, M1AP, MAB21L3, MACF1, MACROD2, MAGEF1, MAGI1, MAGI2, MAMDC4, MAML1, MAML2, MAML3, MAMSTR, MAN2A2, MANSC1, MAP1B, MAP1LC3A, MAP2K3, MAP2K7, MAP3K11, MAP3K20, MAP4, MAP4K5, MAPK10, MAPK12, MAPK8IP1, MAPKBP1, MARCO, MARVELD1, MASP1, MAST1, MATCAP1, MATN2, MB, MBD6, MBLAC1, MBNL1, MBNL2, MCAM, MCHR1, MDM2, ME1, ME3, MECR, MED8, MEGF11, MEIS1, MEP1B, MESP1, METAP1, METAP1D, MFHAS1, MGP, MICAL1, MICAL2, MICAL3, MICALL1, MIDEAS, MIER3, MINDY1, MIPOL1, MISP, MKS1, MKX, MLF1, MLLT1, MMP10, MMP11, MN1, MNS1, MORN1, MPC2, MPHOSPH10, MPL, MPP2, MPP3, MPP7, MPZL1, MRAP2, MRAS, MRGPRF, MRPL40, MRPS23, MRPS27, MRPS7, MRTFB, MSANTD3, MSH3, MSL1, MSRB2, MSRB3, MTA3, MTAP, MTCL2, MTCL3, MTFR1L, MTMR11, MTMR3, MTMR4, MTMR7, MTREX, MTRFR, MTSS2, MTUS1, MTUS2, MTX3, MUS81, MXD4, MXRA7, MYADM, MYH11, MYL4, MYL9, MYLK, MYO18A, MYO18B, MYO1B, MYO1G, MYOC, MYOCD, MYOM1, MYOM3, MYOZ1, MYOZ2, MYOZ3, NAB2, NACAD, NAGK, NAGS, NANOS1, NANOS3, NAPEPLD, NASP, NAV2, NBPF1, NBPF9, NCAM1, NCAPD2, NCAPG2, NCKAP1, NCKAP5L, NCMAP, NCOA7, NDC80, NDE1, NDNF, NDUFA10, NDUFA11, NDUFA6, NDUFS2, NECAB1, NECAB3, NENF, NES, NEURL1B, NEXN, NFATC4, NFE2L1, NFIB, NFIC, NFIX, NFKBIZ, NFYB, NFYC, NGF, NIBAN1, NID1, NIPA1, NIPAL4, NIPSNAP3B, NKD1, NLRP11, NME4, NMRK1, NNMT, NOL3, NOS1AP, NOTCH1, NOTCH2, NOTCH3, NPEPPS, NPNT, NPR1, NPR2, NPY1R, NR1D1, NR2F2, NR4A1, NRBP2, NRM, NRP2, NRSN2, NRXN2, NSD1, NSG2, NSMAF, NSRP1, NT5C, NT5C3B, NT5DC2, NT5DC3, NTAN1, NTF3, NTN3, NTN5, NUDT15, NUDT21, NUDT4, NUMA1, NXN, NXNL2, NXPH2, NXPH3, OAT, OAZ2, OBSL1, OLAH, OLFM1, OLFM4, OLIG1, OR2L13, OR51E1, ORAI1, OSBP, OSBPL10, OSBPL1A, OSBPL7, OSER1, OSM, OTUD3, P3H2, P4HA2, PABPC4L, PACSIN2, PACSIN3, PAGR1, PAK6, PALLD, PALM2AKAP2, PALMD, PANK3, PARD3, PARD6A, PARN, PARP6, PARVA, PBK, PBX1, PBXIP1, PCCB, PCDH18, PCDH7, PCDHB15, PCDHGA10, PCDHGA11, PCDHGA12, PCDHGA3, PCDHGA4, PCDHGA5, PCDHGA7, PCDHGA8, PCDHGB4, PCDHGB5, PCDHGB6, PCDHGB7, PCGF2, PCID2, PCK1, PCMTD1, PCSK1, PCSK6, PDE1A, PDE4D, PDE5A, PDE7B, PDIA5, PDLIM3, PDLIM5, PDLIM7, PDXDC1, PDXP, PDZRN3, PEAK3, PELI3, PER2, PFN2, PGAM2, PGPEP1, PHACTR4, PHC1, PHF1, PHF13, PHF2, PHGDH, PHKG1, PHLDB2, PHYHD1, PHYHIP, PI15, PI4KB, PIAS1, PIAS4, PID1, PIDD1, PIGY, PIK3C2B, PIK3R3, PIK3R6, PIMREG, PIP4K2B, PIP5K1A, PIP5K1C, PITPNM2, PKD1, PKDCC, PKHD1, PKIG, PKP1, PLAT, PLCD4, PLCH1, PLCXD3, PLD1, PLD3, PLEKHA1, PLEKHG2, PLEKHG3, PLEKHG4B, PLEKHH2, PLEKHH3, PLEKHM3, PLEKHO2, PLIN1, PLOD2, PLPP1, PLPP7, PLSCR4, PLXNA2, PLXNA4, PLXNB1, PMEL, PMP22, PMPCB, PNMA2, PNP, PNPLA1, POLR1E, POLR3F, POMGNT2, POPDC1, POPDC2, POU2AF3, POU2F3, POU6F1, PPARGC1B, PPIC, PPIL6, PPP1CB, PPP1R10, PPP1R12B, PPP1R14A, PPP1R1A, PPP1R3B, PPP1R3C, PPP6R1, PRAME, PRDM5, PRELID2, PRELP, PREP, PRICKLE4, PRKAB1, PRKACA, PRKAG2, PRKAG3, PRKG1, PRKN, PROC, PROM2, PROSER3, PRPF40B, PRPH, PRR19, PRR5L, PRRC2A, PRRT1, PRRT2, PRRT3, PRTN3, PRUNE2, PRXL2C, PSCA, PSMB4, PSME4, PSORS1C1, PSPH, PTCHD4, PTGFRN, PTGR3, PTK2, PTMS, PTN, PTP4A2, PTPN14, PTPN6, PTPRD, PTPRF, PTPRK, PXMP4, PYGB, PYGM, PYGO2, QRFP, R3HDM2, RAB11FIP3, RAB15, RAB17, RAB26, RAB27A, RAB30, RAB34, RAB42, RAB8B, RABGAP1, RAD50, RAD51B, RALB, RALGPS1, RAMP1, RAPGEF4, RAPGEF5, RARB, RASA2, RASD1, RASL10B, RASL11A, RASL11B, RASL12, RASSF2, RASSF3, RASSF8, RASSF9, RAVER1, RAVER2, RBFOX1, RBM12, RBM20, RBM24, RBM38, RBM4B, RBMS2, RBPMS, RCCD1, RDH5, RECQL4, REEP1, RELT, RERE, REV1, RFC3, RFX1, RFX2, RGL2, RGL4, RGMA, RGS10, RGS2, RGS3, RGS9, RHBDL3, RHEB, RHOG, RHOJ, RIBC2, RIMKLB, RIMS2, RING1, RIPK3, RIPOR3, RIT1, RLN2, RMND5B, RNASE4, RNASEH2C, RNF111, RNF112, RNF150, RNF170, RNF213, RNF215, RNF216, RNF217, RNF39, RNPEPL1, RNPS1, ROCK2, ROM1, ROR1, ROR2, RORC, ROS1, RPE65, RPGRIP1, RPL27A, RPS2, RPS6KA5, RPS6KL1, RPTOR, RRAD, RRM2B, RSL1D1, RSPH14, RSPH3, RSRC1, RTL6, RUFY2, RUNX1T1, RUSC1, RUSC2, RWDD2A, RWDD3, RXFP1, RYR2, RYR3, S100PBP, S1PR3, S1PR4, SAAL1, SACK1D, SACK1E, SACS, SAMD13, SAMD4A, SANBR, SAV1, SAYSD1, SBF2, SBK1, SBNO2, SBSPON, SCAF8, SCARA3, SCARF2, SCD5, SCHIP1, SCIMP, SCMH1, SCN1A, SCN2B, SCRG1, SCUBE2, SCUBE3, SDC1, SDC2, SDSL, SELENBP1, SELENOM, SELENOW, SEMA3B, SEMA4B, SEMA4C, SEMA5A, SEMA6A, SENP7, SENP8, SEPHS1, SERINC3, SERP2, SERPINA3, SERPINB1, SERPINB6, SERPINH1, SERTAD4, SESN2, SESTD1, SETBP1, SETD5, SETD6, SETMAR, SF1, SF3B1, SGCA, SGCB, SGCD, SGIP1, SH2B3, SH2D3C, SH2D4B, SH3BP5, SH3PXD2A, SHB, SHC1, SHC4, SHISA2, SHISA4, SHKBP1, SHROOM3, SIPA1, SIPA1L1, SIX5, SKA2, SKIC2, SLAMF9, SLC13A3, SLC15A2, SLC15A3, SLC16A1, SLC16A11, SLC16A14, SLC16A3, SLC16A9, SLC20A2, SLC22A2, SLC22A3, SLC22A5, SLC24A3, SLC25A15, SLC25A16, SLC25A23, SLC25A24, SLC25A25, SLC25A37, SLC25A52, SLC26A11, SLC29A1, SLC2A13, SLC2A14, SLC41A1, SLC44A2, SLC45A1, SLC47A1, SLC4A4, SLC4A7, SLC4A8, SLC60A1, SLC6A17, SLC6A2, SLC6A9, SLC8A1, SLC9A3, SLC9A5, SLCO4A1, SLCO5A1, SLF1, SLFNL1, SLN, SMAP1, SMARCC2, SMARCD2, SMARCD3, SMIM8, SMOC2, SMTN, SMYD4, SNAPC2, SNN, SNRK, SNRPE, SNTA1, SNTB2, SNX11, SNX30, SOCS2, SOCS7, SOD3, SORT1, SOX12, SOX13, SOX15, SOX6, SP1, SPACA6, SPACA9, SPAG16, SPARC, SPARCL1, SPATA17, SPATA18, SPATA22, SPATA31G1, SPATA6L, SPEG, SPICE1, SPIDR, SPIRE1, SPIRE2, SPOCD1, SPSB3, SPTAN1, SPTB, SRC, SRF, SRP68, SRRT, SRSF10, SSC5D, SSPN, ST18, ST3GAL3, ST6GAL2, ST6GALNAC3, ST6GALNAC5, ST7, STARD10, STAT5B, STAU2, STBD1, STC1, STEAP2, STK16, STK33, STK40, STOX1, STOX2, SULF1, SULT1B1, SURF4, SVIL, SYK, SYNC, SYNE1, SYNE2, SYNGAP1, SYNM, SYNPO, SYNPO2, SYNPO2L, SYPL2, SYS1, SYT11, SYT12, SYT16, SYT7, TACC2, TACR2, TAF4, TAF5L, TAF6L, TAFA1, TAGLN, TANC1, TAS1R1, TATDN3, TBC1D10C, TBC1D17, TBC1D24, TBC1D32, TBX6, TBXAS1, TCEA2, TCEA3, TCF12, TCF7L1, TCFL5, TCIM, TCN2, TCP11L2, TEAD1, TEAD2, TEAD3, TEN1, TENM2, TESK2, TET1, TEX35, TFEB, TG, TGFB1, TGFB1I1, TGFB2, TGFBR3, TGM4, TH, THAP11, THBS3, THRA, THSD4, THTPA, TIGD3, TIMM22, TIMM44, TINAGL1, TJAP1, TLCD3A, TLCD4, TLCD5, TLE5, TLX2, TM2D1, TM6SF2, TMBIM6, TMC3, TMCC3, TMCO4, TMED1, TMEM106C, TMEM108, TMEM132A, TMEM139, TMEM217, TMEM240, TMEM245, TMEM26, TMEM38A, TMEM41A, TMEM9, TMEM94, TMIE, TNFRSF10D, TNFRSF1A, TNK1, TNPO2, TNR, TNRC6A, TNRC6B, TNRC6C, TNS2, TOB1, TOM1L2, TOP1MT, TOP2A, TOP6BL, TOR1AIP2, TOX3, TP53BP1, TP53I13, TP53INP2, TPM1, TPM2, TPM4, TPO, TPRA1, TPRG1, TPSG1, TRAF3IP2, TRAF4, TRAF5, TRAF6, TRAPPC13, TRAPPC14, TRARG1, TRIM16, TRIM2, TRIM3, TRIM44, TRIM55, TRIM63, TRIM7, TRIM8, TRIP6, TRMT61A, TRMT9B, TRPC1, TRPC3, TRPM8, TRRAP, TSC2, TSC22D1, TSC22D4, TSGA10, TSHZ1, TSHZ3, TSPAN15, TSPAN18, TSPAN2, TSPAN31, TSPAN9, TSPOAP1, TSPYL5, TTC23, TTC33, TTC39B, TTC7A, TTC7B, TTF2, TTLL11, TTLL3, TTLL5, TTLL7, TTLL9, TTPA, TUB, TUBG2, TULP3, TULP4, TUSC3, TUT4, TYRO3, TYRP1, TYW1, UBALD1, UBASH3A, UBE2C, UBE2E1, UBE2F, UBE2O, UBE2W, UBE4B, UBL4B, UBR5, UCHL5, UCN, UCP2, UNC45A, UNC5C, UNC5D, UPP2, URB1, USH1C, USP12, USP13, USP19, USP2, USP21, USP28, USP31, USP32, USP6NL, UTS2B, VANGL1, VARS2, VASH2, VAT1, VCL, VCPIP1, VENTX, VIRMA, VLDLR, VN1R1, VPS13B, VPS37D, VWA1, VXN, WDFY1, WDR1, WDR35, WDR6, WDR88, WDR90, WDSUB1, WFIKKN2, WIF1, WNK4, WNT1, WNT3, WNT7B, WTIP, WWOX, WWTR1, XCL1, XDH, XIRP2, XKR5, XKR9, XYLB, XYLT1, YJEFN3, YPEL2, ZBED8, ZBTB12, ZBTB16, ZBTB20, ZBTB40, ZBTB42, ZBTB47, ZC3H12C, ZC3H4, ZCCHC14, ZCCHC3, ZDHHC17, ZFP3, ZFP37, ZFYVE9, ZHX2, ZMYND10, ZNF106, ZNF112, ZNF135, ZNF165, ZNF177, ZNF184, ZNF205, ZNF219, ZNF236, ZNF239, ZNF280D, ZNF286A, ZNF300, ZNF318, ZNF34, ZNF365, ZNF385A, ZNF395, ZNF432, ZNF433, ZNF454, ZNF48, ZNF485, ZNF491, ZNF507, ZNF512B, ZNF514, ZNF529, ZNF532, ZNF572, ZNF578, ZNF589, ZNF593, ZNF609, ZNF629, ZNF641, ZNF658, ZNF660, ZNF662, ZNF667, ZNF704, ZNF76, ZNF77, ZNF777, ZNF785, ZNF83, ZNF837, ZNF853, ZNF875

Column: 12967_2022_3248_MOESM2_ESM.xlsx-Table_S2-Table_S2_Pathways_immune_signatures_and_biological_processes_and_their_marker_genes
Caption: the pathways, immune signatures, and biological processes and their related genes in Additional file **2**  Additional file 2: Table S2. Pathways, immune signatures, and biological processes and their marker genes
Genes (131): ARAF, BID, BRAF, CASP3, CD244, CD247, CD48, CSF2, FAS, FASLG, FCER1G, FCGR3A, FCGR3B, FYN, GRB2, GZMB, HCST, HLA-A, HLA-B, HLA-C, HLA-E, HLA-G, HRAS, ICAM1, ICAM2, IFNA1, IFNA10, IFNA13, IFNA14, IFNA16, IFNA17, IFNA2, IFNA21, IFNA4, IFNA5, IFNA6, IFNA7, IFNA8, IFNAR1, IFNAR2, IFNB1, IFNG, IFNGR1, IFNGR2, IGH, ITGAL, ITGB2, KIR2DL1, KIR2DL2, KIR2DL3, KIR2DL5A, KIR2DS1, KIR2DS2, KIR2DS3, KIR2DS4, KIR2DS5, KIR3DL1, KIR3DL2, KIR3DL3, KLRC1, KLRC2, KLRC3, KLRC4-KLRK1, KLRD1, KLRK1, KRAS, LAT, LCK, LCP2, MAP2K1, MAP2K2, MAPK1, MAPK3, MICA, MICB, NCR1, NCR2, NCR3, NFATC1, NFATC2, NRAS, PAK1, PIK3CA, PIK3CB, PIK3CD, PIK3R1, PIK3R2, PIK3R3, PLCG1, PLCG2, PPP3CA, PPP3CB, PPP3CC, PPP3R1, PPP3R2, PRF1, PRKCA, PRKCB, PRKCG, PTK2B, PTPN11, PTPN6, RAC1, RAC2, RAC3, RAET1E, RAET1G, RAET1L, RAF1, SH2D1A, SH2D1B, SH3BP2, SHC1, SHC2, SHC3, SHC4, SOS1, SOS2, SYK, TNF, TNFRSF10A, TNFRSF10B, TNFSF10, TYROBP, ULBP1, ULBP2, ULBP3, VAV1, VAV2, VAV3, ZAP70

Column: 12967_2022_3248_MOESM2_ESM.xlsx-Table_S2-Unnamed_1
Genes (78): B2M, CALR, CANX, CD4, CD74, CD8A, CD8B, CD8B2, CIITA, CREB1, CTSB, CTSL, CTSS, HLA-A, HLA-B, HLA-C, HLA-DMA, HLA-DMB, HLA-DOA, HLA-DOB, HLA-DPA1, HLA-DPB1, HLA-DQA1, HLA-DQA2, HLA-DQB1, HLA-DRA, HLA-DRB1, HLA-DRB3, HLA-DRB4, HLA-DRB5, HLA-E, HLA-F, HLA-G, HSP90AA1, HSP90AB1, HSPA1A, HSPA1B, HSPA1L, HSPA2, HSPA4, HSPA5, HSPA6, HSPA8, IFI30, IFNG, KIR2DL1, KIR2DL2, KIR2DL3, KIR2DL4, KIR2DL5A, KIR2DS1, KIR2DS2, KIR2DS3, KIR2DS4, KIR2DS5, KIR3DL1, KIR3DL2, KIR3DL3, KLRC1, KLRC2, KLRC3, KLRC4, KLRD1, LGMN, NFYA, NFYB, NFYC, PDIA3, PSME1, PSME2, PSME3, RFX5, RFXANK, RFXAP, TAP1, TAP2, TAPBP, TNF

Column: 12967_2022_3248_MOESM2_ESM.xlsx-Table_S2-Unnamed_2
Genes (104): AKT1, AKT2, AKT3, BCL10, BUB1B-PAK6, CARD11, CBLB, CD247, CD28, CD3D, CD3E, CD3G, CD4, CD40LG, CD8A, CD8B, CD8B2, CDC42, CDK4, CHUK, CSF2, CTLA4, DLG1, FOS, FYN, GRAP2, GRB2, GSK3B, HRAS, ICOS, IFNG, IKBKB, IKBKG, IL10, IL2, IL4, IL5, ITK, JUN, KRAS, LAT, LCK, LCP2, MALT1, MAP2K1, MAP2K2, MAP2K7, MAP3K14, MAP3K7, MAP3K8, MAPK1, MAPK10, MAPK11, MAPK12, MAPK13, MAPK14, MAPK3, MAPK8, MAPK9, NCK1, NCK2, NFATC1, NFATC2, NFATC3, NFKB1, NFKBIA, NFKBIB, NFKBIE, NRAS, PAK1, PAK2, PAK3, PAK4, PAK5, PAK6, PDCD1, PDPK1, PIK3CA, PIK3CB, PIK3CD, PIK3R1, PIK3R2, PIK3R3, PLCG1, PPP3CA, PPP3CB, PPP3CC, PPP3R1, PPP3R2, PRKCQ, PTPN6, PTPRC, RAF1, RASGRP1, RELA, RHOA, SOS1, SOS2, TEC, TNF, VAV1, VAV2, VAV3, ZAP70

Column: 12967_2022_3248_MOESM2_ESM.xlsx-Table_S2-Unnamed_3
Genes (82): AKT1, AKT2, AKT3, BCL10, BLNK, BTK, CARD11, CD19, CD22, CD72, CD79A, CD79B, CD81, CHUK, CR2, DAPP1, FCGR2B, FOS, GRB2, GSK3B, HRAS, IFITM1, IGH, IKBKB, IKBKG, INPP5D, INPPL1, JUN, KRAS, LILRA1, LILRA2, LILRA3, LILRA4, LILRA5, LILRA6, LILRB1, LILRB2, LILRB3, LILRB4, LILRB5, LOC102725035, LYN, MALT1, MAP2K1, MAP2K2, MAPK1, MAPK3, NFATC1, NFATC2, NFATC3, NFKB1, NFKBIA, NFKBIB, NFKBIE, NRAS, PIK3AP1, PIK3CA, PIK3CB, PIK3CD, PIK3R1, PIK3R2, PIK3R3, PLCG2, PPP3CA, PPP3CB, PPP3CC, PPP3R1, PPP3R2, PRKCB, PTPN6, RAC1, RAC2, RAC3, RAF1, RASGRP3, RELA, SOS1, SOS2, SYK, VAV1, VAV2, VAV3

Column: 12967_2022_3248_MOESM2_ESM.xlsx-Table_S2-Unnamed_4
Genes (162): AKT1, AKT2, AKT3, AOX1, BCL2, BCL2L1, CCND1, CCND2, CCND3, CDKN1A, CISH, CNTF, CNTFR, CREBBP, CRLF2, CSF2, CSF2RA, CSF2RB, CSF3, CSF3R, CSH1, CSH2, CTF1, EGF, EGFR, EP300, EPO, EPOR, FHL1, GFAP, GH1, GH2, GHR, GRB2, HRAS, IFNA1, IFNA10, IFNA13, IFNA14, IFNA16, IFNA17, IFNA2, IFNA21, IFNA4, IFNA5, IFNA6, IFNA7, IFNA8, IFNAR1, IFNAR2, IFNB1, IFNE, IFNG, IFNGR1, IFNGR2, IFNK, IFNL1, IFNL2, IFNL3, IFNLR1, IFNW1, IL10, IL10RA, IL10RB, IL11, IL11RA, IL12A, IL12B, IL12RB1, IL12RB2, IL13, IL13RA1, IL13RA2, IL15, IL15RA, IL17D, IL19, IL2, IL20, IL20RA, IL20RB, IL21, IL21R, IL22, IL22RA1, IL22RA2, IL23A, IL23R, IL24, IL27RA, IL2RA, IL2RB, IL2RG, IL3, IL3RA, IL4, IL4R, IL5, IL5RA, IL6, IL6R, IL6ST, IL7, IL7R, IL9, IL9R, IRF9, JAK1, JAK2, JAK3, LEP, LEPR, LIF, LIFR, MCL1, MPL, MTOR, MYC, OSM, OSMR, PDGFA, PDGFB, PDGFRA, PDGFRB, PIAS1, PIAS2, PIAS3, PIAS4, PIK3CA, PIK3CB, PIK3CD, PIK3R1, PIK3R2, PIK3R3, PIM1, PRL, PRLR, PTPN11, PTPN2, PTPN6, RAF1, SOCS1, SOCS2, SOCS3, SOCS4, SOCS5, SOCS6, SOCS7, SOS1, SOS2, STAM, STAM2, STAT1, STAT2, STAT3, STAT4, STAT5A, STAT5B, STAT6, THPO, TSLP, TYK2

Column: 12967_2022_3248_MOESM2_ESM.xlsx-Table_S2-Unnamed_5
Genes (88): AGRN, CD36, CD44, CD47, CHAD, COL1A1, COL1A2, COL2A1, COL4A1, COL4A2, COL4A3, COL4A4, COL4A5, COL4A6, COL6A1, COL6A2, COL6A3, COL6A5, COL6A6, COL9A1, COL9A2, COL9A3, COMP, DAG1, DMP1, DSPP, FN1, FRAS1, FREM1, FREM2, GP1BA, GP1BB, GP5, GP6, GP9, HMMR, HSPG2, IBSP, ITGA1, ITGA10, ITGA11, ITGA2, ITGA2B, ITGA3, ITGA4, ITGA5, ITGA6, ITGA7, ITGA8, ITGA9, ITGAV, ITGB1, ITGB3, ITGB4, ITGB5, ITGB6, ITGB7, ITGB8, LAMA1, LAMA2, LAMA3, LAMA4, LAMA5, LAMB1, LAMB2, LAMB3, LAMB4, LAMC1, LAMC2, LAMC3, NPNT, RELN, SDC1, SDC4, SPP1, SV2A, SV2B, SV2C, THBS1, THBS2, THBS3, THBS4, TNC, TNN, TNR, TNXB, VTN, VWF

Column: 12967_2022_3248_MOESM2_ESM.xlsx-Table_S2-Unnamed_6
Genes (88): ARHGAP35, CHAD, COL1A1, COL1A2, COL2A1, COL4A1, COL4A2, COL4A3, COL4A4, COL4A5, COL4A6, COL6A1, COL6A2, COL6A3, COL6A5, COL6A6, COL9A1, COL9A2, COL9A3, COMP, EGF, EGFR, ERBB2, FLT1, FLT4, FN1, HGF, IBSP, IGF1, IGF1R, ITGA1, ITGA10, ITGA11, ITGA2, ITGA2B, ITGA3, ITGA4, ITGA5, ITGA6, ITGA7, ITGA8, ITGA9, ITGAV, ITGB1, ITGB3, ITGB4, ITGB5, ITGB6, ITGB7, ITGB8, KDR, LAMA1, LAMA2, LAMA3, LAMA4, LAMA5, LAMB1, LAMB2, LAMB3, LAMB4, LAMC1, LAMC2, LAMC3, MET, PDGFA, PDGFB, PDGFC, PDGFD, PDGFRA, PDGFRB, PGF, RELN, SPP1, SRC, THBS1, THBS2, THBS3, THBS4, TNC, TNN, TNR, TNXB, VEGFA, VEGFB, VEGFC, VEGFD, VTN, VWF

Column: 12967_2022_3248_MOESM2_ESM.xlsx-Table_S2-Unnamed_7
Genes (71): ACP1, ACTB, ACTG1, ACTN1, ACTN4, AFDN, BAIAP2, CDC42, CDH1, CREBBP, CSNK2A1, CSNK2A2, CSNK2A3, CSNK2B, CTNNA1, CTNNA2, CTNNA3, CTNNB1, CTNND1, EGFR, EP300, ERBB2, FARP2, FER, FGFR1, FYN, IGF1R, INSR, IQGAP1, LEF1, LMO7, MAP3K7, MAPK1, MAPK3, MET, NECTIN1, NECTIN2, NECTIN3, NECTIN4, NLK, PARD3, PTPN1, PTPN6, PTPRB, PTPRF, PTPRJ, PTPRM, RAC1, RAC2, RAC3, RHOA, SMAD3, SMAD4, SNAI1, SNAI2, SORBS1, SRC, SSX2IP, TCF7, TCF7L1, TCF7L2, TGFBR1, TGFBR2, TJP1, VCL, WAS, WASF1, WASF2, WASF3, WASL, YES1

Column: 12967_2022_3248_MOESM2_ESM.xlsx-Table_S2-Unnamed_8
Genes (94): ACVR1, ACVR1B, ACVR1C, ACVR2A, ACVR2B, AMH, AMHR2, BAMBI, BMP2, BMP4, BMP5, BMP6, BMP7, BMP8A, BMP8B, BMPR1A, BMPR1B, BMPR2, CDKN2B, CHRD, CREBBP, CUL1, DCN, E2F4, E2F5, EP300, FBN1, FMOD, FST, GDF5, GDF6, GDF7, GREM1, GREM2, HAMP, HJV, ID1, ID2, ID3, ID4, IFNG, INHBA, INHBB, INHBC, INHBE, LEFTY1, LEFTY2, LTBP1, MAPK1, MAPK3, MICOS10-NBL1, MYC, NBL1, NEO1, NODAL, NOG, PITX2, PPP2CA, PPP2CB, PPP2R1A, PPP2R1B, RBL1, RBX1, RGMA, RGMB, RHOA, ROCK1, RPS6KB1, RPS6KB2, SKP1, SMAD1, SMAD2, SMAD3, SMAD4, SMAD5, SMAD6, SMAD7, SMAD9, SMURF1, SMURF2, SP1, TFDP1, TGFB1, TGFB2, TGFB3, TGFBR1, TGFBR2, TGIF1, TGIF2, THBS1, THSD4, TNF, ZFYVE16, ZFYVE9

Column: 12967_2022_3248_MOESM2_ESM.xlsx-Table_S2-Unnamed_9
Genes (160): APC, APC2, AXIN1, AXIN2, BAMBI, BTRC, CACYBP, CAMK2A, CAMK2B, CAMK2D, CAMK2G, CBY1, CCN4, CCND1, CCND2, CCND3, CER1, CHD8, CREBBP, CSNK1A1, CSNK1A1L, CSNK1E, CSNK2A1, CSNK2A2, CSNK2A3, CSNK2B, CTBP1, CTBP2, CTNNB1, CTNNBIP1, CTNND2, CUL1, CXXC4, DAAM1, DAAM2, DKK1, DKK2, DKK4, DVL1, DVL2, DVL3, EP300, FBXW11, FOSL1, FRAT1, FRAT2, FZD1, FZD10, FZD2, FZD3, FZD4, FZD5, FZD6, FZD7, FZD8, FZD9, GPC4, GSK3B, INVS, JUN, LEF1, LGR4, LGR5, LGR6, LRP5, LRP6, MAP3K7, MAPK10, MAPK8, MAPK9, MMP7, MYC, NFATC1, NFATC2, NFATC3, NFATC4, NKD1, NKD2, NLK, NOTUM, PLCB1, PLCB2, PLCB3, PLCB4, PORCN, PPARD, PPP3CA, PPP3CB, PPP3CC, PPP3R1, PPP3R2, PRICKLE1, PRICKLE2, PRICKLE3, PRICKLE4, PRKACA, PRKACB, PRKACG, PRKCA, PRKCB, PRKCG, PSEN1, RAC1, RAC2, RAC3, RBX1, RHOA, RNF43, ROCK2, ROR1, ROR2, RSPO1, RSPO2, RSPO3, RSPO4, RUVBL1, RYK, SENP2, SERPINF1, SFRP1, SFRP2, SFRP4, SFRP5, SIAH1, SKP1, SMAD3, SMAD4, SOST, SOX17, TBL1X, TBL1XR1, TBL1Y, TCF7, TCF7L1, TCF7L2, TP53, TPTEP2-CSNK1E, VANGL1, VANGL2, WIF1, WNT1, WNT10A, WNT10B, WNT11, WNT16, WNT2, WNT2B, WNT3, WNT3A, WNT4, WNT5A, WNT5B, WNT6, WNT7A, WNT7B, WNT8A, WNT8B, WNT9A, WNT9B, ZNRF3

Column: 12967_2022_3248_MOESM2_ESM.xlsx-Table_S2-Unnamed_10
Genes (240): ADCY1, ADCY2, ADCY3, ADCY4, ADCY7, ADCY8, ADCY9, ADORA2A, ADORA2B, ADRA1A, ADRA1B, ADRA1D, ADRB1, ADRB2, ADRB3, AGTR1, ASPH, ATP2A1, ATP2A2, ATP2A3, ATP2B1, ATP2B2, ATP2B3, ATP2B4, AVPR1A, AVPR1B, BDKRB1, BDKRB2, CACNA1A, CACNA1B, CACNA1C, CACNA1D, CACNA1E, CACNA1F, CACNA1G, CACNA1H, CACNA1I, CACNA1S, CALM1, CALM2, CALM3, CALML3, CALML4, CALML5, CALML6, CAMK1, CAMK1D, CAMK1G, CAMK2A, CAMK2B, CAMK2D, CAMK2G, CAMK4, CASQ1, CASQ2, CCKAR, CCKBR, CD38, CHRM1, CHRM2, CHRM3, CHRM5, CHRNA7, CXCR4, CYSLTR1, CYSLTR2, DRD1, DRD5, EDNRA, EDNRB, EGF, EGFR, ERBB2, ERBB3, ERBB4, F2R, FGF1, FGF10, FGF16, FGF17, FGF18, FGF19, FGF2, FGF20, FGF21, FGF22, FGF23, FGF3, FGF4, FGF5, FGF6, FGF7, FGF8, FGF9, FGFR1, FGFR2, FGFR3, FGFR4, FLT1, FLT4, GDNF, GNA11, GNA14, GNA15, GNAL, GNAQ, GNAS, GRIN1, GRIN2A, GRIN2C, GRIN2D, GRM1, GRM5, GRPR, HGF, HRC, HRH1, HRH2, HTR2A, HTR2B, HTR2C, HTR4, HTR5A, HTR6, HTR7, IGH, ITPKA, ITPKB, ITPKC, ITPR1, ITPR2, ITPR3, KDR, LHCGR, LTB4R2, MCOLN1, MCOLN2, MCOLN3, MCU, MET, MST1, MST1R, MYLK, MYLK2, MYLK3, MYLK4, NGF, NOS1, NOS2, NOS3, NTRK1, NTRK2, NTRK3, NTSR1, ORAI1, ORAI2, ORAI3, OXTR, P2RX1, P2RX2, P2RX3, P2RX4, P2RX5, P2RX6, P2RX7, PDE1A, PDE1B, PDE1C, PDGFA, PDGFB, PDGFC, PDGFD, PDGFRA, PDGFRB, PHKA1, PHKA2, PHKB, PHKG1, PHKG2, PLCB1, PLCB2, PLCB3, PLCB4, PLCD1, PLCD3, PLCD4, PLCE1, PLCG1, PLCG2, PLCZ1, PLN, PPIF, PPP3CA, PPP3CB, PPP3CC, PPP3R1, PPP3R2, PRKACA, PRKACB, PRKACG, PRKCA, PRKCB, PRKCG, PTAFR, PTGER1, PTGER3, PTGFR, PTK2B, RET, RYR1, RYR2, RYR3, SLC25A31, SLC25A4, SLC25A5, SLC25A6, SLC8A1, SLC8A2, SLC8A3, SPHK1, SPHK2, STIM1, STIM2, TACR1, TACR2, TACR3, TBXA2R, TNNC1, TNNC2, TPCN1, TPCN2, TRDN, TRHR, VDAC1, VDAC2, VDAC3, VEGFA, VEGFB, VEGFC, VEGFD

Column: 12967_2022_3248_MOESM2_ESM.xlsx-Table_S2-Unnamed_11
Genes (124): ABL1, ANAPC1, ANAPC10, ANAPC11, ANAPC13, ANAPC2, ANAPC4, ANAPC5, ANAPC7, ATM, ATR, BUB1, BUB1B, BUB3, CCNA1, CCNA2, CCNB1, CCNB2, CCNB3, CCND1, CCND2, CCND3, CCNE1, CCNE2, CCNH, CDC14A, CDC14B, CDC16, CDC20, CDC23, CDC25A, CDC25B, CDC25C, CDC26, CDC27, CDC45, CDC6, CDC7, CDK1, CDK2, CDK4, CDK6, CDK7, CDKN1A, CDKN1B, CDKN1C, CDKN2A, CDKN2B, CDKN2C, CDKN2D, CHEK1, CHEK2, CREBBP, CUL1, DBF4, E2F1, E2F2, E2F3, E2F4, E2F5, EP300, ESPL1, FZR1, GADD45A, GADD45B, GADD45G, GSK3B, HDAC1, HDAC2, MAD1L1, MAD2L1, MAD2L2, MCM2, MCM3, MCM4, MCM5, MCM6, MCM7, MDM2, MYC, ORC1, ORC2, ORC3, ORC4, ORC5, ORC6, PCNA, PKMYT1, PLK1, PRKDC, PTTG1, PTTG2, RAD21, RB1, RBL1, RBL2, RBX1, SFN, SKP1, SKP2, SMAD2, SMAD3, SMAD4, SMC1A, SMC1B, SMC3, STAG1, STAG2, TFDP1, TFDP2, TGFB1, TGFB2, TGFB3, TP53, TTK, WEE1, WEE2, YWHAB, YWHAE, YWHAG, YWHAH, YWHAQ, YWHAZ, ZBTB17

Column: 12967_2022_3248_MOESM2_ESM.xlsx-Table_S2-Unnamed_12
Genes (23): EXO1, LIG1, MLH1, MLH3, MSH2, MSH3, MSH6, PCNA, PMS2, POLD1, POLD2, POLD3, POLD4, RFC1, RFC2, RFC3, RFC4, RFC5, RPA1, RPA2, RPA3, RPA4, SSBP1

Column: 12967_2022_3248_MOESM2_ESM.xlsx-Table_S2-Unnamed_13
Genes (41): ABRAXAS1, ATM, BABAM1, BABAM2, BARD1, BLM, BRCA1, BRCA2, BRCC3, BRIP1, EME1, MRE11, MUS81, NBN, PALB2, POLD1, POLD2, POLD3, POLD4, RAD50, RAD51, RAD51B, RAD51C, RAD51D, RAD52, RAD54B, RAD54L, RBBP8, RPA1, RPA2, RPA3, RPA4, SEM1, SSBP1, SYCP3, TOP3A, TOP3B, TOPBP1, UIMC1, XRCC2, XRCC3

Column: 12967_2022_3248_MOESM2_ESM.xlsx-Table_S2-Unnamed_20
Genes (7): CCNB1, CDC20, CDK1, CDKN3, MAD2L1, PRC1, RRM2

Column: 12967_2022_3248_MOESM2_ESM.xlsx-Table_S2-Unnamed_21
Genes (107): ACTRT3, ADH5, ALX1, APLP1, ARMC9, ARMCX2, ASCC3, ATP11C, BBS9, BCKDHB, BMPR1A, BOD1, C14orf119, CCL26, CDC123, CDH6, CENPH, CENPI, CPSF3, DACT1, DCUN1D5, DDX1, DHX15, DIAPH3, DIMT1, DLGAP5, DNMT3B, DPH3, DTD1, EIF2AK4, EIF2B3, ERCC2, FANCB, FGF2, FST, FZD2, GBE1, GDF3, GNL2, GPR176, GPX8, HAS2, HAT1, HAUS1, HAUS6, HDAC2, HDX, HESX1, HMGA2, HTR7, IARS1, ICMT, IGF2BP1, INHBE, IPO5, KIF20A, KIF7, LIN28B, MED20, MIS18A, MMADHC, MRPL3, MSH6, MTHFD1L, MTHFD2, MTREX, MYCN, NMNAT2, NREP, ORC1, OSTC, PAICS, PDHB, PFAS, PLAA, PLRG1, RAB3B, RAD1, RARS1, RARS2, RIOK2, ROR1, RPF2, RRAS2, RTRAF, SAMM50, SEC11A, SIRAL1, SLC24A1, SLC25A3, SNRPD3, SNX8, SOHLH2, TBC1D16, TBCE, TET1, TEX10, TM2D2, TRIM24, TRNT1, TRPC4, UBE2K, UGGT2, UTP6, XPOT, XRCC5, XXYLT1

Column: 12967_2022_3248_MOESM2_ESM.xlsx-Table_S2-Unnamed_22
Genes (5): CDH2, SNAI1, TGFB1, ZEB1, ZEB2
